Paper: PMC10210411 (part 2 of 7)
Gene lists read by software from the paper's tables and supplementary files (Rummagene). Names were converted to human gene symbols, whatever the organism studied; row order is not kept.

Column: 13058_2023_1627_MOESM5_ESM.xlsx-HR_HER2-_Stages_I-III-ensembl_gene
Caption: two ancestral groups when considering all subtypes and stages (genes for which P < 0.0**5**)  Additional file 5: Table S4: All genes identified in differential expression analyses by RNA sequencing between African ancestry (AA) and European ancestry (EA) patients. The P value and log fold-change (logFC) with EA expression as the reference point are provided for each differentially expressed gene
Genes (2009): A1CF, A2M, A2ML1, AADAC, AAMDC, AARS1, ABCA4, ABCA6, ABCB9, ABCD4, ABHD17C, ABHD2, ACADL, ACAN, ACAT1, ACBD5, ACD, ACE2, ACER1, ACER3, ACO2, ACOT13, ACOT7, ACOX2, ACP3, ACR, ACSM3, ACSM5, ACTA1, ACTA2, ACTC1, ACTG2, ACTL6B, ACTN2, ACTN3, ACVR1C, ACY3, ADAM12, ADAM23, ADAMTS16, ADAMTS18, ADAMTS2, ADAMTS5, ADAMTS8, ADAMTSL4, ADARB2, ADAT1, ADCK5, ADCY8, ADCYAP1, ADD3, ADGB, ADGRE3, ADH1A, ADH1B, ADH1C, ADH4, ADIPOQ, ADK, ADNP2, AFP, AGAP9, AGER, AGMO, AGPAT2, AGRP, AGT, AIFM3, AK5, AKAP12, AKR1B15, AKR1C4, ALB, ALDH1A1, ALDH1A2, ALDH1A3, ALDH1L1, ALDH2, ALDH3A1, ALDH3B1, ALDOB, ALG1, ALOX12B, ALOXE3, ALPL, ALX4, AMELX, AMFR, AMMECR1L, ANGPT4, ANK1, ANKFN1, ANKK1, ANKRD33B, ANKRD36C, ANKRD62, ANKZF1, ANO6, ANO7, ANXA13, ANXA7, AOC3, AOPEP, AP3B2, AP3S1, APLF, APOA1, APOA2, APOB, AQP11, AQP4, AQP7, ARC, AREG, ARHGAP1, ARHGAP10, ARHGAP18, ARHGAP20, ARHGAP28, ARHGAP36, ARHGAP6, ARHGAP8, ARHGAP9, ARHGDIG, ARHGEF26, ARK2N, ARL8A, ARMC3, ARMCX4, ART4, ARX, ASB11, ASB4, ASCC2, ASGR2, ASIC1, ASIC2, ASIC4, ASNS, ASPG, ASPRV1, ASRGL1, ASXL3, ATAT1, ATF4, ATG16L2, ATMIN, ATP11B, ATP13A3, ATP1A2, ATP1B1, ATP2B1, ATP6V0A1, ATP6V0D2, ATP6V0E1, ATP6V1B1, ATP6V1E2, ATP8A1, ATRX, ATXN10, AZU1, B3GAT1, B3GNT3, BACH2, BAG1, BAG3, BAIAP2, BBOF1, BCAN, BCAT2, BCHE, BCL2L14, BCLAF3, BEGAIN, BEST3, BFSP2, BHLHE22, BHMT, BHMT2, BICD1, BIN1, BIRC7, BLVRA, BMP3, BMP5, BMP8B, BNC2, BOC, BPI, BRK1, BROX, BRSK2, BTBD18, BTBD7, BTBD9, BTG2, C11orf16, C14orf119, C14orf180, C14orf39, C16orf96, C18orf32, C1GALT1, C1QL1, C1orf167, C1orf35, C2CD4A, C2CD4C, C3, C4BPA, C4BPB, C5, C6orf62, C7orf25, C8orf34, CA1, CA2, CA3, CA4, CA5A, CACNA1A, CACNA1H, CACNA2D3, CACYBP, CADPS, CALD1, CAMK2A, CAMK2B, CAMP, CAPN2, CAPN3, CAPN5, CAPNS2, CAPSL, CARMIL1, CASK, CASQ1, CASQ2, CATSPERB, CBLN2, CBR3, CBX1, CBX3, CCDC141, CCDC146, CCDC169-SOHLH2, CCDC175, CCDC178, CCDC185, CCDC198, CCDC43, CCDC6, CCDC60, CCDC62, CCDC78, CCIN, CCL27, CCNI2, CCNO, CCNT1, CCR6, CD1A, CD1B, CD22, CD300LG, CD36, CDA, CDC14A, CDC20B, CDH17, CDH19, CDH2, CDH24, CDH7, CDHR1, CDHR4, CDIP1, CDK2AP1, CDK6, CDKL4, CDO1, CDYL2, CEACAM1, CEACAM16, CEACAM21, CEACAM4, CEACAM5, CELSR2, CEP85, CERK, CERS3, CETN2, CFAP126, CFAP299, CFAP69, CFAP73, CFAP77, CFB, CFDP1, CFH, CFI, CFL2, CGB5, CGN, CHAC1, CHADL, CHCHD2, CHGA, CHGB, CHKA, CHMP7, CHN1, CHRNA1, CHRNA2, CHRNA9, CHRNB2, CHST11, CHST13, CHST3, CIART, CIDEA, CIDEB, CIDEC, CIITA, CIMIP2A, CINP, CIROZ, CKM, CLCN1, CLCN3, CLCNKB, CLDN11, CLEC18A, CLEC18C, CLEC3A, CLGN, CLIC2, CLNS1A, CLRN1, CLTRN, CLVS1, CMTM8, CMYA5, CNBP, CNIH4, CNKSR3, CNN1, CNOT1, CNOT12, CNTD1, CNTN5, CNTN6, CNTNAP4, COBLL1, COG2, COG8, COL11A2, COL23A1, COL28A1, COL2A1, COL4A3, COL4A4, COL9A1, COL9A3, COLEC12, COMMD4, COPS9, COX20, COX4I1, COX4I2, COX6A2, CPA6, CPAMD8, CPEB2, CPEB4, CPED1, CPOX, CPS1, CPT1B, CPT1C, CPXM1, CR1, CRACR2A, CRB2, CREB1, CRELD1, CRHR2, CRISP2, CRLF1, CROCC, CRYBG3, CRYGN, CSDC2, CSF2RB, CSMD3, CSPG4, CSRP3, CST1, CST2, CSTA, CTAGE9, CTCF, CTSA, CTSK, CTTN, CUBN, CWH43, CXCL11, CXCL13, CXCR1, CXCR2, CXorf58, CYB5B, CYB5R2, CYB5R3, CYFIP2, CYP17A1, CYP26B1, CYP2A6, CYP2A7, CYP2B6, CYP2C18, CYP2C19, CYP2C8, CYP2C9, CYP3A4, CYP3A43, CYP4Z1, CYTH3, DAAM2, DAB1, DAPL1, DARS2, DBX2, DCAF12, DCAF4, DCANP1, DCC, DCDC2, DCLK2, DCSTAMP, DCT, DDAH2, DDIT4L, DDX53, DEMA1, DENND1B, DENND2B, DENND2C, DEPDC7, DES, DGKI, DHFR2, DHPS, DHRS12, DHX8, DIPK2A, DIRAS1, DISP2, DLEU7, DLK1, DMBT1, DMGDH, DMKN, DMRTA1, DMTN, DNAAF11, DNAAF19, DNAAF3, DNAAF5, DNAAF9, DNAH3, DNAJB5, DNAJC19, DNAL4, DNASE1L1, DNPH1, DOCK1, DOP1B, DPEP3, DPYS, DPYSL5, DRC1, DRC11, DRC12, DRC8, DRD1, DSC1, DSCAM, DSG3, DTX2, DUS2, DUS4L, DUSP12, DUSP23, DYDC2, DYNC1I1, DYNC1I2, DYRK4, DYSF, E2F2, EAF1, ECEL1, ECH1, ECRG4, EDAR, EDEM1, EDN1, EFEMP1, EFHC2, EFR3A, EGFLAM, EGR2, EGR3, EHHADH, EHMT2, EIF3CL, ELAVL2, ELF2, ELMOD1, ELOVL4, EML6, EMSY, ENC1, ENKUR, ENO3, ENOX1, ENPEP, ENPP3, ENPP7, ENTPD3, EPB41L1, EPCAM, EPHA1, EPHA3, EPHX3, EPS8, EQTN, EREG, ERN2, ERP29, ESRRG, ETF1, ETFDH, EXTL1, EYA2, EYA3, F2, F2RL1, F7, FAAH2, FABP4, FADD, FAHD1, FAIM, FAM117B, FAM124A, FAM131B, FAM13C, FAM163A, FAM167B, FAM171B, FAM177B, FAM180B, FAM181B, FAM187A, FAM209A, FAM20A, FAM234B, FAM241B, FAM25A, FAM3D, FAM47A, FAM86B1, FAN1, FARP1, FAT3, FAT4, FAXDC2, FBP2, FBXO28, FBXO32, FBXO39, FBXO42, FBXO7, FBXW10B, FBXW12, FCER1A, FCF1, FCGR3B, FCN2, FCRLB, FERMT2, FEZ2, FGB, FGD4, FGD5, FGF9, FGFBP1, FGFBP2, FGG, FHIP1A, FIBCD1, FILIP1, FITM1, FKBP3, FLG, FLG2, FLNC, FMNL2, FMO1, FMO3, FNDC4, FOLH1, FOSL1, FOXC2, FOXN4, FRG1, FRG2B, FRMD1, FRMD6, FRRS1, FRRS1L, FSAF1, FSCN3, FTCD, FTO, FUOM, FURIN, FUT1, FUT6, FXYD5, FZD1, FZD9, G0S2, G6PC3, GABARAPL1, GABARAPL2, GABRA2, GABRE, GAL3ST1, GALK1, GALNT10, GALNT12, GALNT13, GALNT17, GALNT4, GALNT5, GARIN2, GATB, GATM, GBP6, GDA, GDE1, GDF9, GDPD2, GDPD4, GEMIN5, GGA2, GGT5, GINM1, GJA1, GJB4, GJB6, GK5, GLCE, GLIPR2, GLRA3, GLRX2, GLYAT, GLYATL2, GMPR2, GNAT3, GNG2, GNG7, GOLGA6A, GOLGA6B, GOLGA8A, GP5, GPAM, GPAT2, GPATCH2, GPD1, GPER1, GPN3, GPR12, GPR137C, GPR139, GPR15, GPR157, GPR18, GPR75, GPR82, GPRIN3, GPX2, GRAMD1B, GRAMD1C, GRAMD2B, GRAMD4, GRB14, GRIA1, GRIK1, GRIN2D, GRIP1, GRM2, GRM5, GRM7, GSC, GSDMA, GSDME, GSTA1, GSTA3, GSTM5, GTF2IRD2, GXYLT2, GYPC, GYS2, H2AZ2, H3-3A, HABP2, HACE1, HAL, HAND2, HAP1, HAPLN1, HAVCR1, HBA1, HBA2, HBB, HBG2, HDC, HEBP2, HECW2, HEMGN, HEPACAM, HEXA, HEY2, HHATL, HIBADH, HILPDA, HKDC1, HLA-DPA1, HLA-DQB2, HLTF, HMG20B, HMGA2, HNMT, HNRNPH2, HOPX, HOXA2, HOXA4, HOXB13, HOXB6, HOXB7, HOXB8, HOXD8, HP, HPGD, HPRT1, HPS3, HPSE2, HPX, HR, HRC, HRNR, HS2ST1, HS3ST1, HS3ST4, HS3ST6, HSD11B1, HSD17B13, HSDL1, HSF5, HSH2D, HSPA13, HSPA1A, HSPB8, HTRA3, HTRA4, HYAL4, HYLS1, IAH1, IARS2, ICA1, ID4, IDI1, IER2, IER5, IFFO2, IFI6, IFIT1B, IFT27, IFT52, IFT70A, IFT70B, IGF2BP1, IGFALS, IGHMBP2, IGSF1, IGSF11, IL11RA, IL13RA1, IL17B, IL17RB, IL17REL, IL1R1, IL1RAPL1, IL1RN, IL20RB, IL22RA1, IL22RA2, IL34, IL37, IMPACT, INHBB, INKA2, INSC, INSYN2A, INTS4, IP6K3, IPO9, IQCE, IQCJ, IQSEC2, IQSEC3, IRAG1, IRF4, IRS4, IRX6, ISG15, ISG20, IST1, ITGB3, ITIH1, ITIH2, ITIH3, ITIH4, ITIH6, ITPR1, ITPR2, ITPRIPL2, ITSN2, IYD, IZUMO1, JAM3, JCHAIN, KANSL1L, KAT6A, KCNA6, KCNB1, KCNB2, KCNC2, KCND2, KCNG2, KCNG3, KCNH6, KCNJ12, KCNK13, KCNK5, KCNK7, KCNS1, KCNS2, KCNT2, KCTD10, KCTD12, KCTD16, KCTD17, KCTD21, KCTD4, KDM2A, KDM4A, KDM6B, KEL, KERA, KIAA0408, KIAA1210, KIF12, KLB, KLC2, KLF1, KLHDC7B, KLHL12, KLHL14, KLHL15, KLHL30, KLHL32, KLHL35, KLHL41, KLK10, KLK12, KLK13, KLK14, KLK4, KREMEN1, KRT10, KRT12, KRT13, KRT2, KRT32, KRT4, KRT40, KRT72, KRT73, KRT75, KRT77, KRTDAP, KY, LACC1, LACTB, LAMA3, LAMB1, LAMB4, LAMTOR2, LARS2, LAYN, LBP, LCTL, LDB3, LDLRAP1, LENG8, LEP, LETM2, LGALS3, LGALS4, LGALS7, LGALS7B, LGALSL, LGI1, LGI2, LGR5, LGR6, LHCGR, LHFPL4, LILRB4, LIMCH1, LIMD2, LIMS3, LIMS4, LIPE, LIPK, LIPM, LIPN, LIX1, LMO7, LMOD1, LMOD2, LMOD3, LONRF3, LOXL1, LOXL3, LPA, LPAR4, LPIN2, LPL, LRCH2, LRMDA, LRP1, LRP10, LRP1B, LRRC14B, LRRC2, LRRC31, LRRC32, LRRC37A, LRRC37A3, LRRC37B, LRRC39, LRRC43, LRRC46, LRRC7, LRRC71, LRRFIP2, LRRIQ3, LRRIQ4, LRRN1, LRRN2, LRRTM4, LRTM1, LSM5, LTBP1, LTF, LTO1, LUC7L2, LURAP1L, LY6H, LYL1, LYPLAL1, LYRM4, MAB21L1, MACC1, MACO1, MAD2L2, MAEA, MAEL, MAGEB17, MAGI2, MALSU1, MALT1, MAN1A1, MAN1C1, MAN2B2, MAP1LC3A, MAP1LC3B, MAP2K3, MAP2K4, MAP3K15, MAP3K9, MAP6, MAP7D1, MAP7D2, MAPK4, MAPK8, MAPK8IP2, MAST4, MATK, MATN4, MB, MBNL3, MBTPS1, MCCC1, MCF2, MCTS1, MECOM, MED13L, MEDAG, MEIOC, MEIS2, MELTF, MERTK, MESP1, METTL13, MIA2, MIEN1, MIF4GD, MIGA2, MINDY1, MIOX, MIPEP, MITF, MIXL1, MLANA, MLC1, MLIP, MLXIPL, MLYCD, MMAB, MMP10, MMP27, MOK, MOSPD2, MPIG6B, MPPED1, MRAP, MRGPRD, MROH9, MRPL10, MRPL22, MRPS14, MRPS17, MRPS25, MRPS7, MRS2, MS4A4A, MS4A8, MSH5, MSRB2, MT1F, MT1M, MTG2, MTMR11, MTPAP, MTRES1, MTRFR, MTUS2, MTX2, MUC2, MUC4, MUC5AC, MUC6, MXD1, MYBPC2, MYBPH, MYCL, MYH1, MYH13, MYH15, MYH2, MYH3, MYH4, MYH7, MYL11, MYL3, MYL4, MYL9, MYLK, MYLK2, MYO10, MYO16, MYO18B, MYO1C, MYO1D, MYO1H, MYO3A, MYO3B, MYOCD, MYOG, MYOM3, MYOT, MYOZ1, MYOZ2, MYPN, MYRFL, NAA20, NAAA, NAIP, NALCN, NALF1, NANP, NAPG, NAPSA, NARS2, NAT2, NCEH1, NCF1, NCKAP5L, NCR3LG1, NDEL1, NDNF, NDST4, NDUFA6, NDUFAB1, NDUFC2, NEB, NECAB1, NEDD8, NEFH, NEK6, NELL2, NEXN, NFATC1, NFKBIL1, NFKBIZ, NFYB, NFYC, NHERF4, NHS, NID1, NID2, NIM1K, NIN, NINJ1, NIPAL2, NIPAL4, NIT1, NKAP, NLRP1, NLRP14, NME4, NMRAL1, NMRK2, NOCT, NOD2, NOL7, NOMO3, NOS1, NOS2, NOTCH2, NOTCH4, NPAS3, NPC1L1, NPC2, NPIPA2, NPIPA3, NPIPB15, NPIPB8, NPIPB9, NPR3, NPTX1, NR1H3, NR2F1, NR2F2, NR4A1, NR4A3, NRAP, NRBP1, NRIP1, NRTN, NRXN2, NSD3, NSF, NT5M, NTHL1, NTN3, NTPCR, NTS, NUCKS1, NUDCD2, NUDCD3, NUDT12, NUDT8, NUDT9, NUTM2E, NUTM2F, NWD2, NXF1, NYAP2, ODAD3, OGFOD1, OLAH, OLFM4, OLFML2B, OPN4, OR1K1, OR1L1, OR1L3, OR1L4, OR1L8, OR1N1, OR1N2, OR1Q1, OR2A1, OR2A4, OR2A7, OR2AE1, OR2B2, OR2B6, OR52I1, OR52N5, OR5C1, ORM2, OSBP2, OSTM1, OTUB2, OVCH1, OXA1L, OXCT2, OXTR, P2RX2, P2RX6, P2RY4, P3H1, P4HA1, PADI3, PAK4, PAK5, PALB2, PALLD, PAPOLB, PAPPA2, PAPSS1, PAPSS2, PARP2, PARP6, PAXIP1, PBLD, PBX2, PCBD1, PCCA, PCDH10, PCDH11X, PCDH8, PCDHA12, PCDHAC2, PCDHB11, PCDHGA2, PCDHGA3, PCGF3, PCP2, PCP4, PCSK1N, PCSK9, PDE1A, PDE3B, PDE5A, PDK1, PDLIM5, PDLIM7, PDZRN3, PDZRN4, PEAK3, PEBP4, PEPD, PEX5L, PFKFB1, PFKFB3, PGA3, PGA4, PGBD4, PGC, PGF, PGLYRP3, PGLYRP4, PGRMC1, PHAX, PHGDH, PHGR1, PHLDB1, PHOSPHO1, PHYHIP, PHYHIPL, PI15, PI16, PI3, PIERCE1, PIGC, PIGL, PIGR, PIM3, PIN4, PINLYP, PJVK, PLA2G4A, PLA2G4C, PLA2G4E, PLAC1, PLAG1, PLCB1, PLEKHG7, PLG, PLIN1, PLIN4, PLK2, PLLP, PLP1, PLPP6, PLXDC1, PLXNA3, PM20D1, PNCK, PNMA2, PNPLA1, PNPO, POC1A, POGK, POGLUT3, POLDIP3, POLR2A, POM121, POP4, POPDC2, POPDC3, POTEB2, POU2AF1, POU2AF3, POU6F2, PPARG, PPARGC1A, PPBP, PPFIA1, PPFIA2, PPFIA4, PPIL3, PPIL4, PPM1H, PPM1K, PPP1R15A, PPP1R1A, PPP1R1C, PPP1R3B, PPP2R5A, PPT2, PRAP1, PRB4, PRG2, PRG4, PRICKLE1, PRKCA, PRKCE, PRKCG, PRMT7, PRMT8, PROC, PROS1, PROZ, PRR16, PRR29, PRR4, PRRC2A, PRRT2, PRRT4, PRSS55, PRUNE2, PRXL2A, PSAPL1, PSG8, PSMC3IP, PSME3, PSPH, PTAR1, PTGDR, PTGES2, PTGES3, PTGFRN, PTGS2, PTHLH, PTP4A1, PTPN21, PTPRM, PTPRQ, PTPRR, PVALB, PVRIG, PXDC1, PXDNL, PXMP2, PYDC1, QPRT, QRICH2, RAB15, RAB18, RAB20, RAB36, RAB39A, RAB39B, RAB3GAP2, RAB3IP, RAB4B, RAD51B, RAET1E, RAET1G, RAF1, RALA, RALGAPA2, RAMAC, RAP1GDS1, RARB, RARRES2, RASA4B, RASAL2, RASD2, RASGRF2, RASGRP3, RBM12, RBM14, RBM34, RBMS3, RBMX2, RCSD1, RDH16, RELL2, RELN, RENBP, REXO4, RFPL1, RFWD3, RFX2, RFX6, RFX8, RGPD1, RGS20, RGS22, RGS6, RGS7BP, RGS9, RHCE, RHCG, RHNO1, RHOBTB1, RIN2, RIOX2, RIPOR3, RLF, RNF144A, RNF181, RNF19A, RNF39, ROPN1L, RORA, RORB, ROS1, RP9, RPH3AL, RPL10, RPL21, RPL26L1, RPL32, RPL35, RPL36, RPS16, RPS18, RPS26, RPS27, RPS6KA5, RPS6KL1, RPS9, RRAD, RRAS, RSF1, RSPH9, RSRP1, RTL9, RTN1, RTN4IP1, RTN4RL2, RUBCNL, RUNDC3A, RUNX2, RXRB, RXRG, RYR1, S100B, SAA4, SACK1C, SAMD13, SAMD4A, SAPCD1, SARS1, SAXO2, SAXO4, SBF2, SBSN, SCEL, SCG3, SCG5, SCGB3A1, SCGB3A2, SCIMP, SCIN, SCMH1, SCN1A, SCN2A, SCN7A, SCN9A, SCRN2, SCTR, SDCBP2, SDE2, SDHA, SDHC, SDK2, SDS, SEC11C, SEC14L6, SEC61G, SEC63, SECTM1, SEMA3D, SEMA5A, SEMA6C, SEMA6D, SEPTIN11, SEPTIN2, SEPTIN8, SERAC1, SERHL2, SERPINA10, SERPINA12, SERPINB4, SERPINC1, SERPINF2, SERPING1, SERPINH1, SERPINI2, SESN3, SFRP4, SFTPA1, SFTPB, SFXN1, SGCA, SGCE, SGK2, SGMS1, SGPL1, SH2D1B, SH2D3C, SH2D4B, SH3BGRL, SH3BP4, SH3KBP1, SHC3, SHC4, SHMT1, SIAH2, SIGLEC12, SIK1, SIM1, SIRAL2, SKIC2, SKP1, SLC13A3, SLC14A1, SLC15A1, SLC17A7, SLC17A9, SLC18A2, SLC19A3, SLC1A6, SLC22A1, SLC22A16, SLC22A3, SLC22A7, SLC23A3, SLC24A4, SLC25A14, SLC25A25, SLC25A37, SLC26A2, SLC26A5, SLC27A2, SLC28A3, SLC29A3, SLC2A12, SLC2A14, SLC2A2, SLC2A4, SLC30A1, SLC30A8, SLC35D1, SLC35F1, SLC35F4, SLC37A3, SLC38A6, SLC38A7, SLC39A2, SLC39A3, SLC39A4, SLC40A1, SLC43A3, SLC49A4, SLC4A1, SLC4A10, SLC4A4, SLC4A9, SLC51B, SLC5A5, SLC6A1, SLC71A1, SLC7A10, SLC7A11, SLC7A14, SLC7A2, SLC7A3, SLC7A5, SLC7A6, SLC7A6OS, SLC9A4, SLCO1A2, SLCO1C1, SLIT1, SLIT2, SLITRK2, SLITRK5, SLURP1, SLX4IP, SMCO3, SMG8, SMIM12, SMIM17, SMIM19, SMN2, SMTN, SMTNL1, SMTNL2, SMYD1, SNAI1, SNCA, SNORC, SNRPD3, SNRPE, SNTG2, SNX13, SNX15, SNX32, SOAT2, SOBP, SOCS2, SOHLH2, SORBS1, SOX2, SOX7, SOX8, SOX9, SPANXB1, SPATA17, SPATA31C1, SPATA31C2, SPATA6L, SPEN, SPG21, SPINK1, SPINK4, SPINK5, SPIRE2, SPMIP3, SPPL3, SPRY1, SPTB, SRP9, SRPX, SRRM1, SRRM3, SSTR2, ST3GAL2, ST6GALNAC4, ST8SIA6, STAC3, STARD13, STC1, STEAP1, STEAP2, STEAP4, STIM1, STK10, STK11, STK32A, STK32B, STK39, STK40, STKLD1, STON1-GTF2A1L, STPG2, STRBP, STRIP1, STRN3, STX6, STXBP5L, SULT1C3, SULT1E1, SUMF1, SUMO1, SUN1, SUSD1, SUSD2, SUSD4, SUSD5, SUSD6, SV2C, SVEP1, SYBU, SYCE1, SYNPO2L, SYPL2, SYT5, TACC1, TACR1, TACR3, TADA1, TADA3, TAGLN, TAL1, TANGO6, TARDBP, TAS2R42, TAS2R43, TASOR2, TBKBP1, TBX10, TBX2, TBX20, TC2N, TCAP, TCEANC, TDP2, TDRD9, TEAD3, TEKT4, TENM2, TENT4B, TENT5C, TERF2, TERF2IP, TESC, TEX11, TEX15, TEX55, TFB2M, TFE3, TFR2, TG, TGFBR3L, TGM1, TGM5, TH, THAP10, THAP12, THEM5, THRSP, TIGD7, TIMM17A, TIMM17B, TIMP4, TINAGL1, TIPE2, TIPRL, TLCD2, TLDC2, TLN2, TM4SF19, TMC7, TMCC1, TMCO1, TMED10, TMEFF1, TMEM100, TMEM101, TMEM108, TMEM130, TMEM132A, TMEM132E, TMEM14A, TMEM14B, TMEM150C, TMEM163, TMEM171, TMEM178B, TMEM200A, TMEM220, TMEM236, TMEM254, TMEM37, TMEM38A, TMEM42, TMEM45A, TMEM9, TMEM92, TMPRSS11A, TMPRSS11D, TMPRSS11E, TMPRSS11F, TMPRSS6, TMPRSS9, TNFRSF11B, TNFRSF21, TNFRSF9, TNFSF10, TNNC1, TNNC2, TNNI1, TNNT3, TNP1, TNS1, TNS3, TOMM7, TOX4, TP53INP1, TPCN2, TPM1, TPSG1, TRAP1, TRAPPC6B, TRARG1, TRDN, TRIM2, TRIM27, TRIM34, TRIM37, TRIM5, TRIM54, TRIM63, TRPC3, TRPC4, TRPM4, TRPV6, TRUB1, TSLP, TSNAX, TSPAN15, TSPAN4, TSPAN5, TSPAN7, TSR3, TTC12, TTC21B, TTC38, TTC39C, TTC7B, TTLL11, TTLL6, TTN, TTPA, TUBA3E, TUBGCP4, TVP23C, TWIST2, TXNRD3, TYR, U2AF1L4, UBE2T, UBIAD1, UBL4A, UBR4, UCP3, UFC1, UGT1A1, UGT1A7, UGT2B11, UGT2B17, UGT2B7, UGT3A2, UNC13A, UNC45B, UNC80, UPK1A, UPK2, UQCC4, UROC1, USH1C, USP10, USP32, USP34, USP35, USP50, USP51, UTP25, UVRAG, VAMP4, VARS1, VARS2, VAX2, VBP1, VCAN, VCL, VCX3B, VEGFD, VGLL1, VGLL3, VKORC1L1, VNN2, VPS41, VPS4A, VRK3, VSIG8, VSTM2L, VTCN1, VTN, VWA3A, VWA3B, VWA5B1, VWA7, WASF2, WDR27, WDR45B, WDR47, WDR49, WDR72, WDR93, WEE1, WFDC10B, WFDC13, WFDC5, WHR1, WNT16, WNT5A, WNT6, WSB1, WWP2, XIAP, XKR9, XKRX, XPR1, XRRA1, XYLT1, YAP1, YEATS4, YOD1, YRDC, ZBBX, ZBTB10, ZBTB40, ZBTB41, ZBTB43, ZC2HC1A, ZC3H18, ZC3HAV1, ZCCHC18, ZCCHC7, ZDHHC11B, ZDHHC2, ZDHHC21, ZER1, ZFP1, ZFP92, ZFX, ZHX3, ZIC5, ZMAT4, ZNF101, ZNF107, ZNF18, ZNF205, ZNF23, ZNF276, ZNF285, ZNF311, ZNF365, ZNF385B, ZNF407, ZNF417, ZNF438, ZNF44, ZNF468, ZNF474, ZNF485, ZNF536, ZNF541, ZNF575, ZNF600, ZNF641, ZNF708, ZNF728, ZNF738, ZNF770, ZNF816, ZNF816-ZNF321P, ZNRF2, ZSCAN16, ZSWIM6, ZYX, ZZZ3
